Paper: PMC10326020 (part 1 of 7)
Gene lists read by software from the paper's tables and supplementary files (Rummagene). Names were converted to human gene symbols, whatever the organism studied; row order is not kept.

Column: 41467_2023_39729_MOESM4_ESM.xlsx-SupplementaryData1-RNA_RPPA3
Caption: (Fig. 2a, see Methods) using replicated penalized regression models (Fig. 2b and Supplementary Data **1,**)  Supplementary Data 1
Genes (1062): AADAT AARS1 ABCA6 ABCC2 ABCC3 ABCG1 ABHD16A ABHD17C ABHD5 ABI3BP ABLIM2 ABLIM3 ACAT2 ACE2 ACER3 ACKR3 ACLY ACOT7 ACOX2 ACP2 ACSF2 ACSL1 ACSL4 ACSL5 ACTN1 ADAM8 ADAMTS1 ADAMTSL4 ADGRF1 ADGRG1 ADH1B ADM ADORA2B ADSS1 AHNAK2 AIM2 AKAP12 AKR1B15 AKR1C3 ALDH1A2 ALDH1A3 ALDH1L2 ALDH3A1 ALOX5AP ALOXE3 ALPK1 AMOTL2 ANGPT1 ANTXR2 ANXA3 ANXA5 ANXA8L1 AOX1 AP1S3 APCDD1 APOBEC3B AQP3 ARG2 ARHGAP22 ARHGAP26 ARHGAP29 ARHGDIB ARHGEF40 ARID5A ARID5B ARL4C ARRDC3 ARSI ART3 ATF3 ATG9B ATOSB ATP1B1 ATP2B4 ATP6V0E2 ATP6V1B1 ATP8A2 AUNIP AXL B3GNT2 B4GALNT1 BARD1 BASP1 BBOX1 BCAN BCAP29 BCAR3 BCL2L1 BCL2L11 BCL3 BDKRB2 BIRC3 BIRC5 BKGD BLACAT1 BMAL1 BMERB1 BMP2 BMP6 BNIP3 BPGM BST2 BTC BTG2 BTN2A2 BTN3A1 BUB1B C11orf24 C18orf54 C1RL C4orf36 C5AR1 CA12 CA2 CALM1 CALML3 CALR CAMK2B CAMK2N1 CAPN2 CARD10 CASP14 CASP8 CASTOR1 CAVIN2 CBLB CBS CCDC150 CCDC69 CCDC80 CCL2 CCL20 CCN1 CCN2 CCN5 CCNA1 CCNB2 CCND1 CCNP CD36 CD55 CD68 CD70 CD74 CD82 CD9 CDC25B CDC25C CDC42BPG CDC42EP2 CDC42EP4 CDC6 CDCP1 CDH16 CDH4 CDK2 CDKN3 CDSN CDT1 CEMIP2 CENPE CENPH CENPI CENPM CENPO CENPP CENPX CEP57L1 CERCAM CES2 CFAP251 CFL1 CGB5 CGB8 CHAC1 CHI3L1 CHI3L2 CHN1 CHRNA9 CHRNB1 CHST2 CHTF18 CIART CIMAP1B CIT CITED2 CKAP2 CKLF CKS1B CKS2 CLCA4 CLDN1 CLDN4 CLEC2B CLIC2 CLIC3 CLMB CMTM7 CNN3 COBL COL1A1 COL28A1 COL2A1 COL8A1 CORO1A COTL1 COXFA4L3 CRAT CREB3 CREB5 CREG2 CRIP2 CRLF1 CRY1 CRYAB CSF1 CSGALNACT1 CSRNP1 CSRP1 CST6 CTNNAL1 CTPS1 CTSB CTSC CTSL CTSO CTSV CXCL11 CXCL14 CXCL8 CXCR1 CYFIP2 CYP1A1 CYP3A5 CYP4V2 CYP51A1 CYRIA CYSRT1 DAAM1 DAW1 DCBLD2 DCK DCN DCST2 DDAH1 DDIT3 DDIT4 DDR2 DDX11 DEFB1 DEFB131B DENND1A DENND3 DEXI DGAT2 DHCR7 DHFR DHRS2 DHRS3 DHRS9 DHX37 DIAPH3 DIO2 DLC1 DMBT1 DNA2 DNAJA1 DNAJB5 DNER DOHH DOK7 DRAM1 DSC2 DSC3 DSN1 DUOXA1 DUSP10 DUSP2 DUSP23 DUSP4 DUSP5 DUSP8 DYRK1B DYRK4 E2F1 E2F7 ECM1 ECM2 EDN1 EFEMP1 EFNA1 EFNB2 EGLN3 EGR1 EIF2AK2 EIF4EBP1 EIF5A2 ELFN2 EMP3 ENC1 ENTPD2 ENTPD3 EPB41L2 EPCAM EPHB2 EPHB6 EPPK1 EPS8 ERAP1 ERMAP ERRFI1 ERVMER34-1 ESCO2 ETS2 ETV1 ETV5 EVI2A EXOC3L1 EXOC6 EXOSC8 F12 FADS1 FADS2 FADS3 FAM110C FAM114A1 FAM167A FAM171A1 FAM20C FAM220A FAM241B FAM25A FAM25C FANCA FANCD2 FBLN5 FBN1 FBN2 FBXO2 FBXO32 FDCSP FDFT1 FDPS FGD6 FGF1 FGF2 FGFBP1 FGFR3 FGL1 FLOT2 FLRT3 FN1 FOLR1 FOLR3 FOS FOXA1 FOXM1 FOXO3 FST FSTL3 FTL FXYD3 FXYD5 FYN FZD8 GAA GABARAPL1 GADD45B GALNT15 GALNT2 GARS1 GAS2L3 GAS6 GBP1 GBP2 GCA GCHFR GCNT3 GDF11 GDPD3 GFAP GFPT2 GHR GIMAP2 GINS3 GJB2 GLA GLS2 GMPR GNG11 GNG4 GPAT3 GPC6 GPM6B GPNMB GPR141 GPR15LG GPRC5A GPT2 GPX2 GRAMD1B GRB7 GRINA GSAP GSDMC GSN GSTK1 GSTO1 H1-0 H2AZ1 H2BC5 H3C14 H3C15 H4C14 H4C8 HACD3 HADHB HAGHL HBEGF HDAC5 HDAC9 HELLS HERPUD1 HES1 HES2 HES7 HEXIM2 HIF1A HJURP HK2 HLA-B HMGA1 HMGB2 HMGN5 HMOX1 HNRNPA3 HOMER3 HPGD HR HSD17B2 HSD3B7 HSF4 HSH2D HSPA1A ICAM5 IDUA IFITM10 IFNLR1 IGFBP2 IGFBP3 IGFBP6 IGFBP7 IGFL1 IGFL2 IGFL3 IGSF9B IL11 IL13RA1 IL15 IL17RE IL18BP IL18R1 IL1A IL1B IL1R1 IL1RAPL2 IL23A IL24 IL27RA IL31RA IL32 IL33 IL33R IL4R IL6 IL6R IMPA2 INAVA INHBA INSIG1 INSYN2B IP6K3 IQCJ-SCHIP1 IQGAP2 IQGAP3 IRF2 IRF7 IRX3 ISG15 ISG20 ITGA1 ITGA10 ITGA3 ITGB2 ITPK1 IVNS1ABP JUN JUNB KANK2 KANK4 KCNJ15 KCNK15 KCNK5 KCNMB4 KCTD11 KDR KHDRBS3 KHK KIAA0040 KIF20A KIF3C KIRREL1 KLF11 KLF6 KLHDC7B KLHL38 KLK10 KLK8 KPNA2 KRT1 KRT10 KRT14 KRT17 KRT6B KRT6C KRT78 KRT8 KRT85 KRT86 KRTDAP KSR1 KYNU L1CAM LAD1 LAMA3 LAMB1 LAMB4 LAPTM5 LARP6 LAT2 LBH LCAT LCE3E LCN2 LDLR LETM2 LGALS1 LGALS7B LIF LMCD1 LMO4 LMO7 LOC102723553 LOC128706666 LOX LPAR6 LPIN1 LRP8 LRRC59 LRRK2 LTB4R LTB4R2 LTBP3 LTBP4 LY6K LYPD3 LYRM9 LZTS3 MAF MAGED1 MAGED2 MAP1B MAP2K3 MAP3K7CL MAP3K8 MAPK13 MARCKSL1 MASTL MCF2 MCM4 MDK MEGF6 METTL9 MFAP5 MFGE8 MGLL MICAL2 MICB MILR1 MITF MKNK2 MLPH MMP25 MMP7 MMP9 MOB3B MOB3C MOCOS MR1 MRAS MRC2 MSMO1 MST1 MST1R MT1E MT1X MTBP MTFR1L MTHFD1L MTHFD2L MTHFR MTSS1 MTUS1 MUC1 MVP MXD3 MXRA8 MYBL1 MYH9 MYL7 MYL9 MYOT NABP1 NAGK NAMPT NBPF20 NCAPH2 NCF2 NDRG1 NEBL NEIL1 NEK2 NEURL1B NFASC NFE2 NFE2L1 NFKBIZ NGEF NIPAL4 NKX3-1 NMI NMU NOCT NOTCH1 NR1D2 NREP NT5C3A NTN4 NTSR1 NUDT1 NUP210 NUSAP1 OAS1 OASL OGFRL1 OLAH OLR1 OR2A7 ORAI2 OSBPL7 OVOL1 PAK3 PALMD PANX1 PAQR4 PAQR5 PAQR6 PAQR7 PARP3 PBK PC PCBP3 PCDH7 PCLAF PCSK1 PDCD1LG2 PDGFA PDK4 PDPN PDSS1 PDZK1 PDZK1IP1 PEAR1 PEG10 PFKFB3 PGGHG PGP PHGDH PHLDA2 PHLDB1 PHLDB3 PI3 PIF1 PIK3C2B PIK3CD PIMREG PITPNC1 PKMYT1 PLA2G2A PLA2G4E PLAC8 PLAT PLEKHA4 PLEKHO1 PLK1 PLK2 PLSCR3 PMAIP1 PNRC1 PODNL1 PODXL POGLUT3 POLA2 POLR3K PORCN POSTN PPARGC1A PPARGC1B PPFIA4 PPFIBP2 PPM1L PPP1R15A PPP2R2B PPP2R2C PPP2R5B PRAG1 PRC1 PRODH PRR11 PRR15 PRR15L PRR5L PRRX2 PRSS3 PRSS8 PRXL2A PSMA4 PSMB10 PSMC3IP PSME2 PTGES PTHLH PTPRK PTPRZ1 PTTG1 PXDC1 PYGB PYGL RAB27B RAB32 RAB38 RAB7B RAD18 RAD54B RALGPS2 RAPGEF3 RAPGEFL1 RAPH1 RARRES1 RASGEF1B RASSF5 RBBP8 RBCK1 RCSD1 RDH10 REC8 RELB RERG RETREG1 RFC5 RFX5 RGMA RHBDF1 RHBDF2 RHCG RHOB RHOBTB2 RHPN1 RIPK2 RIPK4 RIPOR2 RNF152 RNF213 ROR1 RORC RPGR RPS6KA2 RPS6KA4 RPS6KL1 RRAS RRM2 RSAD2 RSPO2 RTN2 RUMY1 RUMY2 RUMY3 RUNX2 S100A12 S100A7 S100A9 S100P S1PR1 S1PR3 SAA2 SAA2-SAA4 SACK1D SACK1E SACK1G SAMD9 SAMSN1 SAPCD2 SAT1 SCARA3 SCD SCGB1A1 SCHIP1 SCML1 SCNN1B SCNN1G SDCBP2 SDR16C5 SDSL SEL1L3 SELENOM SEMA3A SEMA3C SEMA4B SEMA6A SEMA6D SEPTIN6 SERINC2 SERPINA3 SERPINB2 SERPINB4 SERPINE1 SERPINF2 SERPINH1 SFMBT2 SFN SFTPD SGPP2 SH2B3 SH2D3A SH3BP1 SH3BP5 SH3RF2 SIAE SIPA1L2 SIRPA SKA1 SKIL SKP2 SLC12A4 SLC1A3 SLC1A4 SLC22A23 SLC22A5 SLC25A18 SLC26A2 SLC27A2 SLC29A2 SLC2A1 SLC2A14 SLC39A13 SLC39A8 SLC43A3 SLC44A2 SLC44A5 SLC47A2 SLC4A3 SLC52A2 SLC67A1 SLC7A11 SLC7A2 SLC7A6 SLCO2A1 SLFN5 SLITRK6 SLPI SLURP2 SMAD9 SMCO4 SMIM14 SMIM29 SMOC1 SMOX SMPDL3B SMS SNAI2 SNCG SNTB2 SOCS1 SOCS2 SOWAHC SOX7 SP100 SP140 SP140L SPARC SPC24 SPDL1 SPINK6 SPOCK1 SPRED1 SPRED2 SPRR2A SPRR2D SPSB1 SPX SQSTM1 SRD5A1 SRGAP3 SRPX SRPX2 SSBP2 ST6GAL1 STAMBPL1 STARD5 STAT2 STAT3 STAT4 STC1 STEAP4 STING1 STMN1 STOM STX1A SULF2 SULT2B1 SUSD2 SUSD4 SVIL SYN3 SYNC SYNE2 SYNM SYNPO SYT12 TACC2 TAGLN3 TAPBPL TBL1X TCEAL3 TCF19 TCP11L1 TEDC1 TEF TENM4 TFAP4 TFEB TG TGFBI TGM1 THBS1 THBS3 THEM6 THEMIS2 THSD4 TICRR TIMP1 TIMP3 TINAGL1 TINCR TK1 TM4SF1 TM4SF19 TMC6 TMCC3 TMED7-TICAM2 TMEM132A TMEM139 TMEM156 TMEM265 TMEM40 TMEM54 TMEM91 TMEM92 TMEM97 TMEM98 TMPO TMPRSS3 TMPRSS4 TNC TNFAIP3 TNFAIP6 TNFRSF10D TNFRSF12A TNFRSF1B TNFRSF21 TNFRSF6B TNFSF11 TNFSF13 TNFSF14 TOE1 TP53I11 TPM3 TRABD2A TRAF3IP3 TREM1 TRIB3 TRIM22 TRIM25 TRIM31 TRIM56 TRIM69 TRIML2 TRMT6 TRMT9B TROAP TSPAN18 TSPYL2 TUBA1B TUBB6 TUBE1 TUBG1 TUFT1 TUT7 TXNRD1 TYMP TYMS TYRO3 UACA UAP1 UPK3BL1 USP18 USP43 USP54 UST VARS2 VAV3 VGF VPS9D1 VSNL1 VSTM2L WARS1 WBP1L WDR25 WDR62 WNT3 WNT5A WNT7A WNT9A XRN1 YPEL3 YPEL5 ZBTB43 ZC3H12A ZFP36L1 ZMIZ1 ZMYND15 ZNF185 ZNF267 ZNF33B ZNF358 ZNF367 ZNF519 ZNF581 ZNF608 ZNFX1 ZSCAN31 ZWILCH

Column: 41467_2023_39729_MOESM4_ESM.xlsx-SupplementaryData1-RNA_RPPA4
Caption: (Fig. 2a, see Methods) using replicated penalized regression models (Fig. 2b and Supplementary Data **1,**)  Supplementary Data 1
Genes (1061): AADAT AARS1 ABCA6 ABCC2 ABCC3 ABCG1 ABHD16A ABHD17C ABHD5 ABI3BP ABLIM2 ABLIM3 ACAT2 ACE2 ACER3 ACKR3 ACLY ACOT7 ACOX2 ACP2 ACSF2 ACSL1 ACSL4 ACSL5 ACTN1 ADAM8 ADAMTS1 ADAMTSL4 ADGRF1 ADGRG1 ADH1B ADM ADORA2B ADSS1 AHNAK2 AIM2 AKAP12 AKR1B15 AKR1C3 ALDH1A2 ALDH1A3 ALDH1L2 ALDH3A1 ALOX5AP ALOXE3 ALPK1 AMOTL2 ANGPT1 ANTXR2 ANXA3 ANXA5 ANXA8L1 AOX1 AP1S3 APCDD1 APOBEC3B AQP3 ARG2 ARHGAP22 ARHGAP26 ARHGAP29 ARHGDIB ARHGEF40 ARID5A ARID5B ARL4C ARRDC3 ARSI ART3 ATF3 ATG9B ATOSB ATP1B1 ATP2B4 ATP6V0E2 ATP6V1B1 ATP8A2 AUNIP AXL B3GNT2 B4GALNT1 BARD1 BASP1 BBOX1 BCAN BCAP29 BCAR3 BCL2L1 BCL2L11 BCL3 BDKRB2 BIRC3 BIRC5 BKGD BLACAT1 BMAL1 BMERB1 BMP2 BMP6 BNIP3 BPGM BST2 BTC BTG2 BTN2A2 BTN3A1 BUB1B C11orf24 C18orf54 C1RL C4orf36 C5AR1 CA12 CA2 CALM1 CALML3 CALR CAMK2B CAMK2N1 CAPN2 CARD10 CASP14 CASP8 CASTOR1 CAVIN2 CBLB CBS CCDC150 CCDC69 CCDC80 CCL2 CCL20 CCN1 CCN2 CCN5 CCNA1 CCNB2 CCND1 CCNP CD36 CD55 CD68 CD70 CD74 CD82 CD9 CDC25B CDC25C CDC42BPG CDC42EP2 CDC42EP4 CDC6 CDCP1 CDH16 CDH4 CDK2 CDKN3 CDSN CDT1 CEMIP2 CENPE CENPH CENPI CENPM CENPO CENPP CENPX CEP57L1 CERCAM CES2 CFAP251 CFL1 CGB5 CGB8 CHAC1 CHI3L1 CHI3L2 CHN1 CHRNA9 CHRNB1 CHST2 CHTF18 CIART CIMAP1B CIT CITED2 CKAP2 CKLF CKS1B CKS2 CLCA4 CLDN1 CLDN4 CLEC2B CLIC2 CLIC3 CLMB CMTM7 CNN3 COBL COL1A1 COL28A1 COL2A1 COL8A1 CORO1A COTL1 COXFA4L3 CRAT CREB3 CREB5 CREG2 CRIP2 CRLF1 CRY1 CRYAB CSF1 CSGALNACT1 CSRNP1 CSRP1 CST6 CTNNAL1 CTPS1 CTSB CTSC CTSL CTSO CTSV CXCL11 CXCL14 CXCL8 CXCR1 CYFIP2 CYP1A1 CYP3A5 CYP4V2 CYP51A1 CYRIA CYSRT1 DAAM1 DAW1 DCBLD2 DCK DCN DCST2 DDAH1 DDIT3 DDIT4 DDR2 DDX11 DEFB1 DEFB131B DENND1A DENND3 DEXI DGAT2 DHCR7 DHFR DHRS2 DHRS3 DHRS9 DHX37 DIAPH3 DIO2 DLC1 DMBT1 DNA2 DNAJA1 DNAJB5 DNER DOHH DOK7 DRAM1 DSC2 DSC3 DSN1 DUOXA1 DUSP10 DUSP2 DUSP23 DUSP4 DUSP5 DUSP8 DYRK1B DYRK4 E2F1 E2F7 ECM1 ECM2 EDN1 EFEMP1 EFNA1 EFNB2 EGLN3 EGR1 EIF2AK2 EIF4EBP1 EIF5A2 ELFN2 EMP3 ENC1 ENTPD2 ENTPD3 EPB41L2 EPCAM EPHB2 EPHB6 EPPK1 EPS8 ERAP1 ERMAP ERRFI1 ERVMER34-1 ESCO2 ETS2 ETV1 ETV5 EVI2A EXOC3L1 EXOC6 EXOSC8 F12 FADS1 FADS2 FADS3 FAM110C FAM114A1 FAM167A FAM171A1 FAM20C FAM220A FAM241B FAM25A FAM25C FANCA FANCD2 FBLN5 FBN1 FBN2 FBXO2 FBXO32 FDCSP FDFT1 FDPS FGD6 FGF1 FGF2 FGFBP1 FGFR3 FGL1 FLOT2 FLRT3 FN1 FOLR1 FOLR3 FOS FOXA1 FOXM1 FOXO3 FST FSTL3 FTL FXYD3 FXYD5 FYN FZD8 GAA GABARAPL1 GADD45B GALNT15 GALNT2 GAS2L3 GAS6 GBP1 GBP2 GCA GCHFR GCNT3 GDF11 GDPD3 GFAP GFPT2 GHR GIMAP2 GINS3 GJB2 GLA GLS2 GMPR GNG11 GNG4 GPAT3 GPC6 GPM6B GPNMB GPR141 GPR15LG GPRC5A GPT2 GPX2 GRAMD1B GRB7 GRINA GSAP GSDMC GSN GSTK1 GSTO1 H1-0 H2AC18 H2AZ1 H2BC5 H3C14 H3C15 H4C14 H4C8 HACD3 HADHB HAGHL HBEGF HDAC5 HDAC9 HELLS HERPUD1 HES1 HES2 HES7 HEXIM2 HFE HIF1A HJURP HK2 HLA-B HMGA1 HMGB2 HMGN5 HMOX1 HNRNPA3 HOMER3 HPGD HR HSD17B2 HSD3B7 HSF4 HSH2D HSPA1A ICAM5 IDUA IFITM10 IFNLR1 IGFBP2 IGFBP3 IGFBP6 IGFBP7 IGFL1 IGFL2 IGFL3 IGSF9B IL11 IL13RA1 IL15 IL17RE IL18BP IL18R1 IL1A IL1B IL1R1 IL1RAPL2 IL23A IL24 IL27RA IL31RA IL32 IL33 IL33R IL4R IL6 IL6R IMPA2 INAVA INHBA INSIG1 INSYN2B IP6K3 IQCJ-SCHIP1 IQGAP2 IQGAP3 IRF2 IRF7 IRX3 ISG15 ISG20 ITGA1 ITGA10 ITGA3 ITGB2 ITPK1 IVNS1ABP JUN JUNB KANK2 KANK4 KCNJ15 KCNK15 KCNK5 KCNMB4 KCTD11 KDR KHDRBS3 KHK KIAA0040 KIF20A KIF3C KIRREL1 KLF11 KLF6 KLHDC7B KLHL38 KLK10 KLK8 KPNA2 KRT1 KRT10 KRT14 KRT17 KRT6B KRT6C KRT78 KRT8 KRT85 KRT86 KRTDAP KSR1 KYNU L1CAM LAD1 LAMA3 LAMB1 LAMB4 LAPTM5 LARP6 LAT2 LBH LCAT LCE3E LCN2 LDLR LETM2 LGALS1 LGALS7B LIF LMCD1 LMO4 LMO7 LOC128706666 LOX LPAR6 LPIN1 LRP8 LRRC59 LRRK2 LTB4R LTB4R2 LTBP3 LTBP4 LY6K LYPD3 LYRM9 LZTS3 MAF MAGED1 MAGED2 MAP1B MAP2K3 MAP3K7CL MAP3K8 MAPK13 MARCKSL1 MASTL MCF2 MCM4 MDK MEGF6 METTL9 MFAP5 MFGE8 MGLL MICAL2 MICB MILR1 MITF MKNK2 MLPH MMP25 MMP7 MMP9 MOB3B MOB3C MOCOS MR1 MRAS MRC2 MSMO1 MST1 MST1R MT1E MT1X MTBP MTFR1L MTHFD1L MTHFD2L MTHFR MTSS1 MTUS1 MUC1 MVP MXD3 MXRA8 MYBL1 MYH9 MYL7 MYL9 MYOT NABP1 NAGK NAMPT NBPF20 NCAPH2 NCF2 NDRG1 NEBL NEIL1 NEK2 NEURL1B NFASC NFE2 NFE2L1 NFKBIZ NGEF NIPAL4 NKX3-1 NMI NMU NOCT NOTCH1 NR1D2 NREP NT5C3A NTN4 NTSR1 NUDT1 NUP210 NUSAP1 OAS1 OASL OGFRL1 OLAH OLR1 OR2A7 ORAI2 OSBPL7 OVOL1 PAK3 PALMD PANX1 PAQR4 PAQR5 PAQR6 PAQR7 PARP3 PBK PC PCBP3 PCDH7 PCLAF PCSK1 PDCD1LG2 PDGFA PDK4 PDPN PDSS1 PDZK1 PDZK1IP1 PEAR1 PEG10 PFKFB3 PGGHG PGP PHGDH PHLDA2 PHLDB1 PHLDB3 PI3 PIF1 PIK3C2B PIK3CD PIMREG PITPNC1 PKMYT1 PLA2G2A PLA2G4E PLAC8 PLAT PLEKHA4 PLEKHO1 PLK1 PLK2 PLSCR3 PMAIP1 PNRC1 PODNL1 PODXL POGLUT3 POLA2 POLR3K PORCN POSTN PPARGC1A PPARGC1B PPFIA4 PPFIBP2 PPM1L PPP1R15A PPP2R2B PPP2R2C PPP2R5B PRAG1 PRC1 PRODH PRR11 PRR15 PRR15L PRR5L PRRX2 PRSS3 PRSS8 PRXL2A PSMA4 PSMB10 PSMC3IP PSME2 PTGES PTHLH PTPRK PTPRZ1 PTTG1 PXDC1 PYGB PYGL RAB27B RAB32 RAB38 RAB7B RAD18 RAD54B RALGPS2 RAPGEF3 RAPGEFL1 RAPH1 RARRES1 RASGEF1B RASSF5 RBBP8 RBCK1 RCSD1 RDH10 REC8 RELB RERG RETREG1 RFC5 RFX5 RGMA RHBDF1 RHBDF2 RHCG RHOB RHOBTB2 RHPN1 RIPK2 RIPK4 RIPOR2 RNF152 RNF213 ROR1 RORC RPGR RPS6KA2 RPS6KA4 RPS6KL1 RRAS RRM2 RSAD2 RSPO2 RTN2 RUMY1 RUMY2 RUMY3 RUNX2 S100A12 S100A7 S100A9 S100P S1PR1 S1PR3 SAA2 SAA2-SAA4 SACK1D SACK1E SACK1G SAMD9 SAMSN1 SAPCD2 SAT1 SCARA3 SCD SCGB1A1 SCHIP1 SCML1 SCNN1B SCNN1G SDCBP2 SDR16C5 SDSL SEL1L3 SELENOM SEMA3A SEMA3C SEMA4B SEMA6A SEMA6D SERINC2 SERPINA3 SERPINB2 SERPINB4 SERPINE1 SERPINF2 SERPINH1 SFMBT2 SFN SFTPD SGPP2 SH2B3 SH2D3A SH3BP1 SH3BP5 SH3RF2 SIAE SIPA1L2 SIRPA SKA1 SKIL SKP2 SLC12A4 SLC1A3 SLC1A4 SLC22A23 SLC22A5 SLC25A18 SLC26A2 SLC27A2 SLC29A2 SLC2A1 SLC2A14 SLC39A13 SLC39A8 SLC43A3 SLC44A2 SLC44A5 SLC47A2 SLC4A3 SLC52A2 SLC67A1 SLC7A11 SLC7A2 SLC7A6 SLCO2A1 SLFN5 SLITRK6 SLPI SLURP2 SMAD9 SMCO4 SMIM14 SMIM29 SMOC1 SMOX SMPDL3B SMS SNAI2 SNCG SNTB2 SOCS1 SOCS2 SOWAHC SOX7 SP100 SP140 SP140L SPARC SPC24 SPDL1 SPINK6 SPOCK1 SPRED1 SPRED2 SPRR2A SPRR2D SPSB1 SPX SQSTM1 SRD5A1 SRGAP3 SRPX SRPX2 SSBP2 ST6GAL1 STAMBPL1 STARD5 STAT2 STAT3 STAT4 STC1 STEAP4 STING1 STMN1 STOM STX1A SULF2 SULT2B1 SUSD2 SUSD4 SVIL SYN3 SYNC SYNE2 SYNM SYNPO SYT12 TACC2 TAGLN3 TAPBPL TBL1X TCEAL3 TCF19 TCP11L1 TEDC1 TEF TENM4 TFAP4 TFEB TG TGFBI TGM1 THBS1 THBS3 THEM6 THEMIS2 THSD4 TICRR TIMP1 TIMP3 TINAGL1 TINCR TK1 TM4SF1 TM4SF19 TMC6 TMCC3 TMED7-TICAM2 TMEM132A TMEM139 TMEM156 TMEM265 TMEM40 TMEM54 TMEM91 TMEM92 TMEM97 TMEM98 TMPO TMPRSS3 TMPRSS4 TNC TNFAIP3 TNFAIP6 TNFRSF10D TNFRSF12A TNFRSF1B TNFRSF21 TNFRSF6B TNFSF11 TNFSF13 TNFSF14 TOE1 TP53I11 TPM3 TRABD2A TRAF3IP3 TREM1 TRIB3 TRIM22 TRIM25 TRIM31 TRIM56 TRIM69 TRIML2 TRMT6 TRMT9B TROAP TSPAN18 TSPYL2 TUBA1B TUBB6 TUBE1 TUBG1 TUFT1 TUT7 TXNRD1 TYMP TYMS TYRO3 UACA UAP1 UPK3BL1 USP18 USP43 USP54 UST VARS2 VAV3 VGF VPS9D1 VSNL1 VSTM2L WARS1 WBP1L WDR25 WDR62 WNT3 WNT5A WNT7A WNT9A XRN1 YPEL3 YPEL5 ZBTB43 ZC3H12A ZFP36L1 ZMIZ1 ZMYND15 ZNF185 ZNF267 ZNF33B ZNF358 ZNF367 ZNF519 ZNF581 ZNF608 ZNFX1 ZSCAN31 ZWILCH

Column: 41467_2023_39729_MOESM4_ESM.xlsx-SupplementaryData1-RNA_RPPA6
Caption: (Fig. 2a, see Methods) using replicated penalized regression models (Fig. 2b and Supplementary Data **1,**)  Supplementary Data 1
Genes (49): ACTB AXL BCL2L11 CASP7 CAV1 CCNB1 CCND3 CD274 CDK1 CDKN1A CHEK1 CHEK2 CLDN7 DUSP4 EGFR EPPK1 ERBB2 ERBB3 FOXM1 GJA1 H3-4 HES1 HIF1A HSBP1 IGF1R IRF1 KDR L1CAM MCL1 MTOR MUC1 MYC MYH2 NDRG1 NOTCH1 PDCD4 PLK1 PTK2 RAF1 RBM15 RPS6 RPS6KA1 RPS6KB1 SERPINE1 STAT3 TGM1 TRIM25 YAP1 YBX1

Column: 41467_2023_39729_MOESM4_ESM.xlsx-SupplementaryData1-RNA_RPPA7
Caption: (Fig. 2a, see Methods) using replicated penalized regression models (Fig. 2b and Supplementary Data **1,**)  Supplementary Data 1
Genes (50): ACTB AXL BCL2L11 CASP7 CAV1 CCNB1 CCND3 CD274 CDK1 CDKN1A CHEK1 CHEK2 CLDN7 DUSP4 EGFR EPPK1 ERBB2 ERBB3 FOXM1 GJA1 H3-4 HES1 HIF1A HSBP1 IGF1R IRF1 KDR L1CAM MCL1 MTOR MUC1 MYC MYH2 NDRG1 NOTCH1 PDCD4 PLK1 PTK2 RAF1 RBM15 RPS6 RPS6KA1 RPS6KB1 SERPINE1 SOD2 STAT3 TGM1 TRIM25 YAP1 YBX1

Column: 41467_2023_39729_MOESM26_ESM.xlsx-Fig4a-Unnamed_0
Genes (6): BMP2 EGF HGF IFNG OSM TGFB1

Column: 41467_2023_Article_39729.pdf-7-Unnamed_3
Genes (16): ACKR3 ACSL5 AXL CDC42EP2 DUSP4 FDCSP FST IGFBP2 NTSR1 PPFIA4 SEMA3C SERPINE1 SLC12A4 SLC2A1 STAT3 TINCR

Column: 41467_2023_Article_39729.pdf-7-Unnamed_4
Genes (19): ACVR2A AXL CASP14 CD274 CHEK2 CLCN4 DEFA5 DUSP4 GJA1 HIF1A LRP1B MTOR POU2AF1 SERPINE1 SIX1 TCEAL1 TGM1 TOMM6 WTAP

Column: 41467_2023_Article_39729.pdf-9-Unnamed_4
Genes (5): ACSL5 BST2 CLIC2 H2AC18 SACK1D

Column: 41467_2023_39729_MOESM23_ESM.xlsx-SupplementaryData20-MOBILE_genelist
Caption: and used them to obtain known (literature-based) interactions via stringApp163 in Cytoscape162 (Supplementary Data **20**)  Supplementary Data 20
Genes (417): AARS1 ABCA6 ABHD16A ABI3BP ACACA ACACB ACAT2 ACE2 ACKR3 ACLY ACSF2 ACSL5 ACTB ADGRF1 ADGRG1 AHNAK2 AKR1C3 AKT1 AKT2 AKT3 ALDH1A3 ALOX5AP ALOXE3 ALPK1 AMOTL2 ANXA5 AOX1 APOBEC3B ARHGAP26 ARHGAP29 ARL4C ATOSB ATP6V0E2 ATP6V1B1 AXL B3GNT2 BBOX1 BCAR3 BCL2L1 BCL2L11 BLACAT1 BMAL1 BNIP3 BST2 BTN2A2 C11orf24 C18orf54 CASP7 CAV1 CAVIN2 CCDC150 CCL20 CCN2 CCN5 CCNB1 CCND3 CD274 CD55 CDC42EP2 CDC6 CDK1 CDK2 CDKN1A CDKN3 CENPE CENPM CENPP CENPX CERCAM CFL1 CGB5 CGB8 CHEK1 CHEK2 CHST2 CHTF18 CIMAP1B CIT CKLF CKS2 CLDN1 CLDN7 CLIC2 CORO1A COXFA4L3 CREB5 CREG2 CRLF1 CRY1 CSRNP1 CSRP1 CST6 CTNNAL1 CTPS1 CTSB CTSC CTSO CTSV CXCL14 CXCR1 CYFIP2 CYP1A1 CYSRT1 DAAM1 DCN DDAH1 DDIT4 DEFB1 DEFB131B DHCR7 DHRS9 DHX37 DIAPH3 DIO2 DNA2 DNAJA1 DOHH DOK7 DSC3 DSN1 DUOXA1 DUSP4 DUSP5 DUSP8 EFEMP1 EFNA1 EGFR EIF5A2 EMP3 EPPK1 EPS8 ERAP1 ERBB2 ERBB3 ERMAP ERRFI1 ETS2 ETV1 ETV5 EXOC3L1 EXOC6 EXOSC8 F12 FADS1 FAM167A FAM20C FAM220A FAM25C FBN1 FBXO32 FDCSP FDFT1 FDPS FGFR3 FOLR3 FOS FOXM1 FTL FXYD3 FXYD5 FZD8 GADD45B GALNT15 GAS2L3 GCA GCHFR GDPD3 GINS3 GJA1 GLA GLS2 GNG11 GPAT3 GPM6B GPR15LG GRB7 GSN GSTK1 H2AC18 H3-4 HDAC5 HDAC9 HERPUD1 HES1 HIF1A HMGN5 HNRNPA3 HSBP1 ICAM5 IFITM10 IFNLR1 IGF1R IGFBP6 IGFBP7 IGFL1 IGSF9B IL13RA1 IL17RE IL18R1 IL1B IL1R1 IL23A IL24 IL27RA IL6R INHBA INSIG1 INSYN2B IP6K3 IQGAP2 IRF1 ITGA10 ITGB2 JUN KANK4 KCNMB4 KDR KHDRBS3 KHK KRT1 KRT10 KRT85 KRTDAP KSR1 L1CAM LAD1 LBH LCN2 LGALS1 LGALS7B LOC128706666 LRP8 LRRC59 LRRK2 LTB4R LY6K LYPD3 LYRM9 MAP2K3 MAPK1 MAPK3 MASTL MCF2 MCL1 MICAL2 MILR1 MLPH MOB3C MT1E MT1X MTHFD2L MTOR MUC1 MXD3 MXRA8 MYC MYH2 MYL7 MYL9 NABP1 NAMPT NBPF20 NCAPH2 NDRG1 NEIL1 NEK2 NEURL1B NFKBIZ NGEF NMU NOCT NOTCH1 NTN4 NUDT1 OAS1 OLR1 ORAI2 PAQR4 PBK PC PCLAF PDCD4 PDK4 PDSS1 PEG10 PGGHG PGP PHLDA2 PHLDB1 PI3 PIMREG PLA2G2A PLAC8 PLK1 PLSCR3 PODNL1 POLA2 PORCN PPARGC1A PPFIA4 PPFIBP2 PPP1R15A PPP2R5B PRC1 PRR15 PRR15L PRSS3 PRSS8 PRXL2A PSMC3IP PTK2 PTTG1 RAB32 RAD54B RAF1 RARRES1 RASGEF1B RBM15 RGMA RHBDF2 RHOB RHOBTB2 RIPK4 RNF213 RORC RPS6 RPS6KA1 RPS6KA2 RPS6KB1 RPS6KL1 RSPO2 RTN2 RUMY1 RUMY2 SACK1D SACK1E SAT1 SCARA3 SCD SDCBP2 SDSL SEMA3C SEMA6A SERPINE1 SFN SFTPD SH3BP5 SIPA1L2 SIRPA SKIL SLC12A4 SLC1A4 SLC22A5 SLC2A1 SLC2A14 SLC47A2 SLC7A11 SLFN5 SLPI SMIM29 SMOC1 SNTB2 SOCS1 SOD2 SP140 SPC24 SPOCK1 SPRED1 SQSTM1 SRGAP3 SRPX SRPX2 STARD5 STAT3 STEAP4 STMN1 STX1A SUSD2 SYNPO SYT12 TCP11L1 TEDC1 TENM4 TFAP4 TG TGM1 THEM6 THEMIS2 TK1 TMED7-TICAM2 TMEM139 TMEM265 TMEM91 TMEM98 TMPO TNFAIP3 TNFAIP6 TNFRSF1B TNFRSF21 TNFSF13 TRABD2A TRIM25 TRMT9B TUBA1B TUBG1 TUFT1 TYRO3 UPK3BL1 USP43 UST VPS9D1 VSTM2L WBP1L XRN1 YAP1 YBX1 ZC3H12A

Column: 41467_2023_39729_MOESM23_ESM.xlsx-SupplementaryData20-STRING_Gene1
Caption: and used them to obtain known (literature-based) interactions via stringApp163 in Cytoscape162 (Supplementary Data **20**)  Supplementary Data 20
Genes (109): ACACB ACAT2 ACLY ACTB AKT1 AKT2 AKT3 ALDH1A3 AMOTL2 ANXA5 AOX1 ARHGAP26 ATP6V1B1 B3GNT2 BCL2L1 BST2 CAV1 CCN2 CCNB1 CCND3 CDC6 CDK1 CDK2 CDKN1A CDKN3 CENPE CENPM CENPP CHEK2 CHST2 CHTF18 CKS2 CREB5 CRY1 CYP1A1 DCN DDIT4 DIAPH3 DNA2 DSN1 DUSP4 EGFR EIF5A2 ERBB2 ERBB3 ETS2 ETV5 FADS1 FDPS FGFR3 FOS FOXM1 GADD45B GALNT15 GJA1 H3-4 HES1 HIF1A IGF1R IGFBP7 IL1B IL23A IL27RA IL6R IRF1 ITGA10 JUN KDR KRT1 LRRK2 MAPK1 MAPK3 MASTL MATR3 MCL1 MTOR MYH2 MYL7 MYL9 NAMPT NCAPH2 NEK2 NGEF NOCT NOTCH1 PCLAF PDSS1 PI3 PLK1 POLA2 PPARGC1A PPP1R15A PPP2R5B PRC1 PTK2 PTTG1 RAF1 RHOB RORC RPS6KA2 RPS6KB1 SERPINE1 SFN SFTPD SOCS1 SOD2 STAT3 TNFRSF1B TUBG1

Column: 41467_2023_39729_MOESM23_ESM.xlsx-SupplementaryData20-STRING_Gene2
Caption: and used them to obtain known (literature-based) interactions via stringApp163 in Cytoscape162 (Supplementary Data **20**)  Supplementary Data 20
Genes (117): ACACA ACACB ACAT2 ACTB AKR1C3 AKT1 AKT2 AKT3 ATP6V0E2 BCL2L1 BCL2L11 BMAL1 BNIP3 BST2 CASP7 CAV1 CCL20 CCNB1 CCND3 CDK1 CDK2 CDKN1A CDKN3 CENPE CENPP CFL1 CHEK1 CHEK2 CIT CKS2 CREB5 CYFIP2 CYP1A1 DHRS9 DIAPH3 DOHH DUSP4 DUSP5 DUSP8 EFNA1 EGFR EPS8 ERBB2 ERRFI1 ETS2 FBN1 FDFT1 FGFR3 FOS FOXM1 GINS3 GJA1 GRB7 H3-4 HIF1A HNRNPA3 IGF1R IL13RA1 IL18R1 IL1R1 IL6R ITGB2 JUN KDR KRT10 KSR1 L1CAM LCN2 MAP2K3 MAPK3 MASTL MCL1 MTOR MUC1 MYC MYL9 NCAPH2 NEK2 NEURL1B NFKBIZ NOTCH1 OAS1 PBK PC PCLAF PDCD4 PDSS1 PLK1 POLA2 PRC1 PSMC3IP PTK2 PTTG1 RAB32 RAF1 RGMA RHOB RORC RPS6 RPS6KA1 RPS6KA2 RPS6KB1 SCD SFN SIRPA SLC2A14 SOCS1 SOD2 SPC24 SQSTM1 STAT3 STMN1 TNFRSF1B TRIM25 UST YAP1 YBX1
